Gene lists read by software from the paper's tables and supplementary files (Rummagene). Names were converted to human gene symbols, whatever the organism studied; row order is not kept.

Genes (5): UPF1 FUS ATF4 ATF3 TBL2
Column: mmc5.xlsx-Sheet1-Target
Caption: Supporting Table 5 qPCR primers

Paper: PMC9372748
